Paper: PMC7693564
Gene lists read by software from the paper's tables and supplementary files (Rummagene). Names were converted to human gene symbols, whatever the organism studied; row order is not kept.

Column: fgene-11-595324.nxml--TF
Caption: in JASPAR, ENCODE, ChEA, MotifMap, and TRANSFAC databases, and the results are listed in **Table 3**  The validation correlation between TFs and CDH1ARGTF2IIRF2NF1NFATC2XBP1YY1
Genes (7): AR, GTF2I, IRF2, NF1, NFATC2, XBP1, YY1
